Gene lists read by software from the paper's tables and supplementary files (Rummagene). Names were converted to human gene symbols, whatever the organism studied; row order is not kept.

Genes (16): RPS16, RPS23, RPS25, RPS28, RPS13, RPS26, RPS17, RPS15, RPS24, RPS27, PSMD1, RPS20, RPS5, RPS21, RPS19, RPS18
Column: mmc1.docx-0-Sampling_site; mmc1.docx-2-Sampling_Sites

Paper: PMC11255574
